Source: Rummagene, which extracts columns of genes from supplementary tables. Genes are given as human symbols even where the study used another organism, and not in the table's order.

Genes (42): SERPINF1, IL6, CCL26, IL2, HGF, CXCL6, VTN, IGF1, FGG, POSTN, SERPINC1, TF, FN1, NGF, CCL2, IL13, VEGFA, CXCL10, GFAP, ICAM1, CXCL11, UBE2O, NGFR, TTR, ANGPT2, NPPA, CCN2, CRYAB, C3, AHSG, EMP2, AQP1, IL10, TNF, PDGFA, IL4, C4A, SP1, CCL27, SERPINA1, CFB, GDNF
Column: mehdiophth-9-091.nxml--Protein_Abbreviation
Caption: paper tried to summarize (Tables 1, 6), highlight and cross-correlate (Tables 2, 3, 4, **5**)  Proteins (Interleukins, Trophic and Transcription Factors) Involved in ERM PathogenesisA1Aa1ACTAHSGANGPT2ANPAP-1Apo A-1ApojAQP1ATIIIbFGFC3C4ACCL2CCL26CCL27CFBCRYABCTGFCXCL6CXCL10CXCL11EMP2ETHGFHpFGGFNGDNFGFAPGFR𝛼1GFR𝛼2HpxICAM-1IGFIgGIL-1bIL-2IL-4IL-6IL-8IL-10IL-13MCP-1NF-κBNGFp75NTRPDGFPDGF-APEDFPOSTNSP1TFTGF-βTGF-β1TGF-β2TNF-aTrkATrkBTrkCTTRVEGFVEGF-AVTNUBE2O

Paper: PMC7134239
